Paper: PMC12783723 (part 3 of 3)
Gene lists read by software from the paper's tables and supplementary files (Rummagene). Names were converted to human gene symbols, whatever the organism studied; row order is not kept.

Column: 41598_2025_31651_MOESM1_ESM.xlsx-SM_5_Table_3-Unnamed_2
Genes (19): CSNK2B, NR4A2, TRPC4, CACNA1D, NAV2, DISC1, HNRNPU, GALNT10, GRIK2, DIP2C, PACS2, HDAC4, GRIK4, CSMD2, BRCA2, PTDSS1, CARD11, ZMIZ1, ZC3H4
